Gene lists read by software from the paper's tables and supplementary files (Rummagene). Names were converted to human gene symbols, whatever the organism studied; row order is not kept.

Genes (818): A2M ABCE1 ACKR3 ACOT12 ACP5 ACSL1 ACTB ADA2 ADAM19 ADAMTSL2 ADH4 AFMID AFP AGAP3 AGTPBP1 AIMP1 AK4 AKR1D1 ALAS2 ALB ALOX15 ALOX5AP ALYREF ANGPTL4 ANXA1 ANXA2 AP1S1 AP2S1 APLF APLP2 APOBEC3B APOE APRT ARF4 ARHGDIA ARIH2 ARL5B ARPC1B ARPC4 ARPC5L ARRDC4 ASNS ATF3 ATG4D ATP1B1 ATP2B1 ATP2B4 ATP5F1A ATP5F1C ATP5MC1 ATP5MC2 ATP5ME ATP5MG ATP5MK ATP5PB ATP5PO ATP8A2 ATRX ATXN2L AURKAIP1 B2M B3GNT2 BAG3 BANF1 BARD1 BCCIP BCL2A1 BCL2L1 BHMT BIRC3 BNIP3L BRI3 BRWD1 BSDC1 BST2 BTF3 BTG3 BZW1 C11orf58 C1QBP C2 C5 C7 C8A CA1 CACYBP CALML4 CALR CANX CAPG CAPRIN1 CCDC59 CCDC85B CCL3L1 CCL5 CCND2 CCNL1 CCT3 CCT4 CCT5 CCT7 CCT8 CD14 CD300C CD53 CD63 CD79A CD81 CDC20 CDC37 CDH11 CDK4 CDNF CEMIP CERS4 CFL1 CFP CHD4 CHMP2A CHST15 CLEC3B CLEC4F CLTA CLTB CLTC CLU CMAS CMC1 CMPK1 CNPY2 COL3A1 COL5A1 COMT COX17 COX4I1 COX5A CPB2 CPEB4 CRACD CREG1 CREM CRIP1 CSF1 CST3 CTDSP2 CTSD CTSS CX3CR1 CXADR CXCL10 CXCL12 CXCL8 CYC1 CYCS DAB2 DAPL1 DBI DCTPP1 DDAH1 DDIT4 DDOST DDX18 DDX21 DDX39A DDX3X DDX5 DHRS4 DHX9 DIRAS3 DKC1 DLGAP5 DMTN DNAJA1 DNAJB1 DNAJB4 DNAJC12 DNAJC2 DNPH1 DPM1 DPY30 DRAP1 DRG1 DTYMK DUSP1 DUSP2 DUT DYNC1I1 DYNC1I2 DYNLL1 E2F2 ECHS1 EEF1A1 EEF1B2 EEF1D EEF1G EEF2 EGR1 EHBP1L1 EIF1 EIF2AK2 EIF3F EIF3G EIF3H EIF3I EIF3J EIF3M EIF4A1 EIF4A2 EIF4B ELOB ELOVL1 EMB EMG1 EMILIN1 EMP3 EPHB6 EPOR EPRS1 EPSTI1 ERBB3 ERFE ERH ERI3 ESD FABP3 FBL FBXL5 FCGRT FCN2 FDPS FETUB FGA FKBP3 FKBP4 FLAD1 FLNA FMO5 FOLR1 FOLR3 FOS FOSB FRMD4B FRMD6 FXN G0S2 G3BP1 G6PC3 G6PD GADD45A GADD45B GADD45GIP1 GALM GAPDH GARS1 GEMIN7 GFUS GGCX GHITM GINS1 GLRX3 GM2A GNG10 GOT2 GPNMB GPR137B GPX1 GPX4 GRB14 GRN GSPT1 GSTA1 GUCY1A1 GZMH H1-0 H2AC20 H2AZ2 H3-3A HACD3 HBB HBEGF HBM HDGF HERPUD1 HIGD2A HINT1 HLA-DRA HMGB1 HMGB2 HMGCS1 HMGN1 HMGN3 HMMR HMOX1 HNMT HNRNPA1 HNRNPA2B1 HNRNPAB HNRNPU HPD HPGD HPRT1 HPSE HS3ST3B1 HSD17B10 HSD17B6 HSDL2 HSP90AA1 HSP90AB1 HSP90B1 HSPA4 HSPA5 HSPA6 HSPA8 HSPA9 HSPB1 HSPD1 HSPE1 HSPG2 HSPH1 HYPK ID1 ID2 IDH2 IDI1 IFITM1 IFITM3 IGFALS IGFBP2 IL13RA2 IL1A IL1R1 IL6ST ILF2 INO80C INSIG1 INTS6 IPO5 IPO7 IQGAP2 ISG15 ISG20 ITGA4 ITGB2 ITM2B ITPA IVNS1ABP IYD JPT1 KARS1 KAT2B KBTBD6 KCNIP3 KDR KDSR KHK KIF11 KIFC1 KLF10 KLF2 KLRB1 KPNB1 KRTCAP2 KTN1 LAMTOR2 LAPTM5 LBP LBR LDB2 LDHA LENG8 LGMN LITAF LMO2 LOXL2 LRRC59 LSM4 LSM5 LSM6 LSM7 LSM8 LY75 LYAR LYVE1 MAGOH MAGOHB MAK16 MAMDC4 MANF MAP2K2 MASP2 MAT2A MBL2 MCCC1 MCM7 MCOLN2 MDH2 MDK MED12L MFF MGST3 MICOS13 MIF MIX23 MKI67 MMADHC MORF4L2 MPC2 MRC1 MRPL11 MRPL17 MRPL18 MRPL20 MRPL24 MRPL27 MRPL36 MRPL38 MRPL40 MRPL51 MRPL55 MRPL57 MRPS24 MRPS25 MRPS26 MRTO4 MT-ATP6 MT-CO1 MT-CO2 MT-CYB MT-ND1 MT-ND2 MT-ND3 MT-ND4 MT-ND6 MT1A MTDH MX1 MXI1 MYBBP1A MYC MYL12A MYO7A MYOF NAA20 NAMPT NAP1L1 NASP NCOA7 NDUFA10 NDUFA11 NDUFA2 NDUFB10 NDUFB3 NDUFB5 NDUFB6 NDUFB7 NDUFB8 NDUFB9 NDUFC2 NDUFS3 NDUFS6 NDUFV1 NDUFV2 NEDD8 NELL2 NFE2L1 NFIL3 NFKBIA NFKBIZ NIFK NME1 NME2 NMI NOLC1 NONO NOP10 NOP56 NOP58 NPL NPM1 NPM3 NR4A1 NRP1 NUCKS1 NUCLEOLIN NUDC NUDT1 NUDT3 NUPR1 NUTF2 OGT OLA1 OSTC PABPN1 PAICS PALMD PARK7 PARP1 PCOLCE PCYOX1 PDCD5 PDE4B PDE4D PDIA3 PFDN2 PFDN6 PFKFB3 PFN1 PGRMC1 PHACTR1 PHB1 PHC3 PHF5A PITHD1 PLAUR PLEKHF2 PLIN2 POLR1D POLR2E POLR2F POMP PON3 PPA1 PPIA PPIF PPIG PPP1R14B PPP1R15A PRDX1 PRDX4 PROS1 PRPF38A PRRC2C PSAP PSMA4 PSMA6 PSMA7 PSMB1 PSMB2 PSMB4 PSMB7 PSMD14 PSMD7 PSMD8 PSME1 PSME2 PSMG4 PTBP1 PTGER3 PTGER4 PTMA PTPMT1 PTPN18 PTPN4 PTPN6 QRICH1 R3HDM4 RAC1 RAC2 RACK1 RAN RANBP1 RASGEF1B RASSF6 RBBP6 RBM14 RBM8A REL RETN REX1BD RFC2 RGCC RGS2 RGS4 RHCE RIDA RNASEH2C RNASEK RNF149 RNPS1 ROBO1 RPA3 RPIA RPL10 RPL10A RPL11 RPL14 RPL15 RPL17-C18orf32 RPL21 RPL22 RPL22L1 RPL23 RPL23A RPL27 RPL28 RPL29 RPL3 RPL34 RPL36AL RPL37 RPL38 RPL39 RPL4 RPL5 RPL7 RPL7A RPL7L1 RPLP0 RPLP2 RPS11 RPS12 RPS13 RPS15 RPS15A RPS16 RPS17 RPS18 RPS19 RPS2 RPS20 RPS21 RPS23 RPS25 RPS27A RPS27L RPS28 RPS3 RPS3A RPS4X RPS5 RPS8 RPS9 RPSA RRM2 RSAD2 RSL1D1 RTRAF RUVBL1 RYBP S100A1 S100A4 S100A6 S100G SAP18 SARS1 SAT1 SCGB1A1 SCP2 SCPEP1 SDCBP SDS SEC11A SEC61B SEC61G SEC62 SELENOF SELENOH SELENOT SELL SERBP1 SERF2 SERPINE1 SESN3 SF3B1 SF3B2 SF3B6 SFPQ SFRP1 SGK1 SKAP2 SKIC8 SLC1A5 SLC25A3 SLC25A37 SLC25A5 SLC30A1 SLC38A2 SLC3A2 SLC4A1 SMAP2 SMIM5 SMOX SNCG SNRNP25 SNRNP70 SNRPC SNRPD1 SNRPE SNRPF SNRPG SOD1 SOD2 SOX6 SPCS1 SPCS3 SPINK4 SQLE SRGN SRI SRP14 SRPK1 SRSF1 SRSF3 SRSF7 SSB SSR2 SSR4 SSRP1 ST13 ST3GAL5 STAB1 STC1 STK17A STMN1 STOM STPG4 STRADB STUB1 STX2 SUGT1 SUMO2 SYNCRIP TAF10 TAF9 TAGAP TAL1 TARS1 TBCA TCN2 TCP1 TDO2 TFDP2 TFPI2 TFRC TGFB1 TGIF2-RAB5IF THY1 THYN1 TIMD4 TIMM10 TIMM8A TIMM8B TINAGL1 TIPARP TKT TMA7 TMED10 TMED4 TMED5 TMEM106B TMEM126A TMEM160 TMEM176A TMPO TMSB10 TMT1B TNF TNFAIP3 TOB2 TOLLIP TOMM20 TOMM7 TPI1 TPM3 TPP1 TPT1 TRA2B TRAK2 TRAPPC5 TRAT1 TRIM28 TRMO TRMT112 TSPAN33 TSPO TSPO2 TST TTLL12 TUBA1B TXN TXN2 TXNDC17 TXNIP UBB UBE2L6 UBE2M UPB1 UQCC3 UQCRC2 UQCRFS1 UQCRQ UXT VAMP5 VAPA VARS1 VDAC1 VIM VMO1 VPS25 VPS29 VPS35 WASF3 WDR74 WDR83OS WNT2 XCL1 XPO5 XPO7 XTBD1 YBX1 YPEL5 YTHDF2 YWHAB ZBTB10 ZCCHC24 ZFAND5 ZFP36 ZNF800
Column: ADVS-11-2403095-s009.xlsb-DEGs_celltype_group-gene

Genes (237): ABLIM1 ACTB ACTR3 ADD3 ADGRE5 ADGRG1 ARHGAP15 ARHGAP5 ATP2B4 ATP8A1 BACH1 BHLHE40 CAVIN3 CBLB CCL4 CCL5 CCR7 CD28 CD4 CD40LG CD5 CD81 CD96 CDNF CHD9 CHST11 CMC1 COXFA4L3 CPNE2 CRIP1 CRTAM CST7 CSTB CTSC CTSW CXCL2 CXCL8 CXCR3 CXCR4 CXXC5 CYCS DAPL1 DDX5 DNAJB1 DUSP2 DUSP4 DUSP5 EGR1 ELK3 EMP3 EOGT EOMES EVL FADS3 FCER1G FCGR3A FGL2 FGR FLNA FOS FOSB FSCN1 GADD45G GBP1 GCNT4 GIMAP4 GINM1 GLIPR1 GLIPR2 GNLY GOLGB1 GPR18 GPR183 GPS2 GPX1 GTF3C1 GZMH HBB HERC5 HIF1A HOPX HPCAL1 HSPA8 HSPE1 HSPH1 ID2 IFITM1 IFITM3 IFNAR1 IFNGR2 IKZF2 IKZF3 IL12RB2 IL22 IL6R IL6ST IL7R IMMP2L INPP5B IRF4 IRF8 ISG15 ITGA4 ITGA5 ITGAL ITGB1 ITK ITM2C KIT KLF13 KLF2 KLF3 KLF6 KLRB1 KLRC1 KLRK1 LAT2 LCP2 LEF1 LFNG LGALS1 LITAF LYST MAP3K1 MAP3K8 MAPRE2 MARCKS MDK MED27 MEF2A MEX3C MGST1 MT-ATP6 MT-ND1 NCALD NCR1 NDFIP2 NFAT5 NFIL3 NFKBIA NKG7 NPY NR3C1 NR4A2 NR4A3 OSTF1 PCED1B PDE3B PDE4B PDE4D PDK1 PELI1 PFN1 PIK3R1 PIM1 PLEK PLXNC1 PMAIP1 PNISR PRF1 PTK2B PTPN6 RABGEF1 RAP1GAP2 RBM38 RBPJ RDX RETREG1 RGCC RGS1 RGS10 RGS2 RHOB RORA RPL35A RPS15 RPS15A RPS19 RPS27A RPS3A RRM2 RUNX2 RUNX3 S100A1 S100A11 S100A4 S100A6 S1PR1 SAT1 SELL SEPTIN11 SGCA SH2D1A SH3BGRL2 SKAP2 SLAMF7 SMC4 SNTB2 SNX10 SP4 SPOCK2 SPRY1 SPRY2 SPTBN1 SQSTM1 ST8SIA4 STK17A SYTL3 TAC3 TAGAP TBX21 TIMP1 TIPARP TLE4 TMEM123 TNFRSF1B TNFRSF4 TP53I11 TRAT1 TSPAN5 TUBA4A TXK TXN TYROBP UBB UBE2L6 UCP2 VGLL4 VIM WDR74 XCL1 YBX3 ZC3HAV1 ZFP36 ZFP36L1 ZNF683 ZNF800
Column: ADVS-11-2403095-s010.xlsx-monocle_BEAM_cluster_gene-Unnamed_0

Genes (296): ACKR1 ACKR2 ACKR3 ACVR2A ADCYAP1 ADGRG5 ADGRL1 ADIPOQ ADORA2A ADORA2B ADORA3 AGT ALOX5 ANGPT2 APLNR ARTN ASGR2 AVP AXL BDNF BMP10 BMP2 BMP7 C3 C5 C5AR1 CADM1 CADM3 CCK CCL1 CCL11 CCL16 CCL19 CCL2 CCL21 CCL22 CCL3L1 CCL4 CCL5 CCL8 CCR1 CCR10 CCR2 CCR4 CCR5 CCR7 CCRL2 CD2 CD200 CD27 CD28 CD40 CD40LG CD44 CD48 CD6 CD70 CD80 CD96 CDH1 CMKLR1 CMKLR2 CNR2 COL11A1 COL11A2 COL12A1 COL13A1 COL14A1 COL15A1 COL16A1 COL17A1 COL18A1 COL19A1 COL1A1 COL1A2 COL21A1 COL26A1 COL27A1 COL3A1 COL4A2 COL4A3 COL4A4 COL4A5 COL4A6 COL5A1 COL5A2 COL5A3 COL6A1 COL6A2 COL6A3 COL6A5 COL6A6 COL8A1 COL9A1 COL9A3 COPA CORT CRTAM CSF1 CSF1R CSF2 CSF3 CSPG4 CTLA4 CXADR CXCL10 CXCL11 CXCL12 CXCL2 CXCL8 CXCR3 DLK1 DLL1 DLL3 DLL4 DPP4 DSC2 EDA EFNA1 EFNA2 EFNA4 EFNA5 EFNB2 EGF EGFR EPHA1 EPHA2 EPHA3 EPHA4 EPHB1 EPHB2 EPHB3 EPHB4 EPHB6 EPO EPOR ERBB3 EREG ESAM F10 F11R F2 FBN1 FCER2 FFAR2 FGF1 FGF18 FGF2 FGFR1 FGFR2 FGFR3 FGFR4 FLT4 FN1 FZD6 FZD7 FZD9 GALR1 GALR2 GALR3 GDF11 GDF9 GHSR GPR19 GPR37 GPR37L1 GPR75 GRIN2A GRIN2B GRN HCRT HGF ICAM1 ICAM2 ICAM3 IDE IFNG IGF1 IL4 IL6 INHA INHBC INS JAG1 JAM2 JAM3 KDR KISS1 KIT KLRG2 L1CAM LAMA3 LAMC1 LAMP1 LGR4 LGR5 LRP5 LTA MDK MERTK MET MMP2 MST1 NAMPT NCAM1 NECTIN1 NGF NGFR NMU NOTCH1 NOTCH2 NOTCH3 NOTCH4 NPR1 NPR2 NPR3 NRG1 NRG2 NRP1 NRP2 NRTN NTF3 NTRK1 NTSR1 OMD PDCD1 PDGFA PDGFB PDGFRA PDGFRB PECAM1 PLAUR PLD2 PLG PLXNB1 PLXNC1 PRL PROKR1 PROKR2 PROS1 PTH PTHLH PTN PTPRC RLN3 ROS1 RSPO2 RXFP4 SCGB3A1 SCT SELL SELP SEMA3E SEMA4A SEMA5A SEMA7A SIRPA SPP1 TEK TFRC TG TGFB1 TGFB2 TGFB3 THBS1 THY1 TIGIT TIMP1 TNC TNF TNFRSF13C TNFRSF17 TNFRSF1A TNFRSF1B TNFSF11 TNFSF12 TNFSF13 TNFSF14 TNFSF4 TNFSF9 TTR TYRO3 VCAM1 VEGFA VEGFD VGF VSTM1 VTN VWF WNT2 WNT2B WNT5A WNT7A WNT7B XCL1 XCR1
Column: ADVS-11-2403095-s014.xlsb-CellphoneDB_L-R_NBW-gene_a

Genes (277): ACKR1 ACKR3 ACKR4 ACVR2B ADCYAP1R1 ADGRG3 ADGRG5 ADGRV1 ADIPOQ AGER AGTR1 AIMP1 ALB ALCAM ALOX5AP AMH ANGPT1 ANGPT4 ANTXR1 APLN AREG ARF1 ASGR1 AVPR1A AVPR2 AXL BDNF BMP10 BMP2 BMP3 BMP4 BMP5 BMP6 BMP7 BMPR1A C5AR1 C5AR2 CADM1 CADM3 CADM4 CCKAR CCL11 CCL14 CCL17 CCL19 CCL2 CCL23 CCL28 CCL3L1 CCL4 CCL5 CCL8 CCR1 CCR10 CCR2 CCR4 CCR5 CCR7 CCR8 CD177 CD200R1 CD209 CD22 CD244 CD274 CD34 CD38 CD40LG CD44 CD47 CD58 CD70 CD80 CD86 CELSR2 CELSR3 CNR2 COPA CR2 CSF1 CSF1R CSF3 CSF3R CXCL12 CXCL9 CXCR3 CXCR4 DAG1 DDR1 DLK1 DLL3 DLL4 DPP4 DSG2 EDAR EFNA4 EFNA5 EFNB1 EFNB2 EFNB3 EGF EGFR ENHO ENTPD1 EPHA1 EPHA2 EPHA3 EPHA4 EPHA5 EPHA7 EPHB1 EPHB2 EPHB3 EPHB4 EPOR ERBB3 ESAM F11R FAM3B FAM3C FASLG FGF23 FGF9 FGFR1 FGFR2 FGFR3 FGFR4 FGFRL1 FLT1 FLT4 FZD10 FZD2 FZD3 FZD4 FZD5 GALP GAS6 GDF11 GDF2 GHSR GPI GPRC5B GRIN2B GRN HBEGF HCRTR1 HGF HRH1 HRH4 ICOS IDE IGF1R IL10 IL13RA2 IL16 IL1A IL22 IL26 IL33 IL34 IL4 IL5 IL6 INHBA INHBB INHBC INSR ITGAL JAG1 JAG2 JAM3 KDR KISS1R KITLG KLRG1 L1CAM LCK LDLR LEAP2 LGR4 LIF LSR LTBR MARCO MIF MRC1 MST1R NAMPT NCAM1 NECTIN1 NECTIN3 NECTIN4 NETO2 NGFR NMUR1 NMUR2 NOTCH1 NOTCH2 NOTCH3 NOTCH4 NPPC NRG1 NTF3 NTF4 NTRK1 NTRK3 NTS OSM P2RY6 PDCD1LG2 PDGFC PDGFD PDGFRA PDGFRB PLXNB3 PLXND1 PRLR PROK2 PROKR2 PSAP PTGER4 PTH1R PTPRK PTPRS PTPRZ1 RARRES2 RIPK1 RLN3 ROR1 ROR2 RPS19 RSPO2 RSPO3 RXFP1 SCGB3A1 SCTR SEMA3A SEMA3C SEMA3F SEMA4C SEMA4D SEMA6D SEMA7A SIRPA SLC7A1 SMO SORL1 SORT1 SSTR1 TEK TGFA TGFB1 TGFBR3 TNF TNFRSF11A TNFRSF12A TNFRSF17 TNFRSF1A TNFRSF1B TNFRSF4 TNFRSF9 TNFSF13B TNFSF9 TYRO3 VEGFA VEGFC VIPR1 VSIR VSTM1 WNT11 WNT2 WNT3 WNT5A WNT5B WNT7A XCL1 XPR1
Column: ADVS-11-2403095-s014.xlsb-CellphoneDB_L-R_NBW-gene_b

Genes (286): ACE2 ACKR2 ACKR3 ACVR2A ADCYAP1 ADGRG5 ADGRL1 ADIPOQ ADORA2A ADORA2B ADORA3 AGT ALOX5 ANGPT2 APLNR ASGR2 AVP AXL BDNF BMP10 BMP2 BMP7 C3 C5 C5AR1 CADM1 CADM3 CCK CCL1 CCL11 CCL16 CCL19 CCL2 CCL21 CCL22 CCL3L1 CCL4 CCL5 CCL8 CCR1 CCR10 CCR2 CCR5 CCR7 CCRL2 CD2 CD200 CD27 CD28 CD40 CD40LG CD44 CD48 CD6 CD70 CD80 CD96 CDH1 CMKLR1 CMKLR2 CNR2 COL11A1 COL11A2 COL12A1 COL13A1 COL14A1 COL15A1 COL16A1 COL17A1 COL18A1 COL19A1 COL1A1 COL1A2 COL21A1 COL27A1 COL28A1 COL3A1 COL4A2 COL4A3 COL4A4 COL4A5 COL4A6 COL5A1 COL5A2 COL5A3 COL6A1 COL6A2 COL6A3 COL6A5 COL8A1 COL9A3 COPA CORT CRTAM CSF1 CSF1R CSF2 CSF3 CSPG4 CTLA4 CXADR CXCL10 CXCL11 CXCL12 CXCL2 CXCL8 CXCR3 DLK1 DLL1 DLL4 DPP4 DSC2 EDA EFNA1 EFNA2 EFNA4 EFNA5 EFNB2 EGF EGFR EPHA1 EPHA2 EPHA3 EPHA4 EPHB1 EPHB2 EPHB3 EPHB4 EPHB6 EPO EPOR ERBB3 EREG ESAM F10 F11R F2 FBN1 FCER2 FFAR2 FGF1 FGF18 FGF2 FGFR1 FGFR2 FGFR3 FGFR4 FLT4 FN1 FZD6 FZD9 GAL GALR1 GALR3 GDF11 GDF9 GHSR GPR19 GPR37 GPR37L1 GPR75 GRIN2B GRN HGF ICAM1 ICAM2 ICAM3 IDE IFNG IGF1 IL4 IL6 INHA INHBC JAG1 JAM2 JAM3 KDR KIT KLRG2 L1CAM LAMA3 LAMC1 LAMP1 LGR4 LGR5 LRP5 LTA MDK MERTK MET MMP2 MST1 NAMPT NCAM1 NECTIN1 NGF NGFR NMU NOTCH1 NOTCH2 NOTCH3 NOTCH4 NPR1 NPR2 NPR3 NRG1 NRG2 NRP1 NRP2 NRTN NTF3 NTF4 OMD PDCD1 PDGFA PDGFB PDGFRA PDGFRB PECAM1 PLAUR PLD2 PLG PLXNC1 PRL PROKR1 PROKR2 PROS1 PTGER3 PTGIR PTHLH PTN PTPRC RLN3 ROS1 RSPO1 RSPO2 RSPO3 RXFP4 SCGB3A1 SCT SELL SELP SEMA3E SEMA4A SEMA5A SEMA7A SIRPA SPP1 TBXA2R TEK TFRC TG TGFB1 TGFB2 TGFB3 THBS1 THY1 TIGIT TIMP1 TNC TNF TNFRSF13C TNFRSF17 TNFRSF1A TNFRSF1B TNFSF11 TNFSF13 TNFSF14 TNFSF4 TNFSF9 TTR TYRO3 VCAM1 VEGFA VEGFD VSTM1 VTN VWF WNT2 WNT2B WNT5A WNT7A WNT7B XCL1 XCR1
Column: ADVS-11-2403095-s014.xlsb-CellphoneDB_L-R_IUGR-gene_a

Genes (269): ACKR1 ACKR3 ACKR4 ACVR2B ADCYAP1R1 ADGRG3 ADGRG5 ADGRV1 ADIPOQ AGER AGTR1 ALB ALCAM ALOX5AP AMH ANGPT1 ANGPT4 ANTXR1 APLN AREG ARF1 ASGR1 AVPR1A AVPR2 AXL BDNF BMP10 BMP2 BMP3 BMP4 BMP5 BMP6 BMP7 BMPR1A C5AR1 C5AR2 CADM1 CADM3 CADM4 CCKAR CCL11 CCL14 CCL19 CCL2 CCL23 CCL26 CCL27 CCL28 CCL3L1 CCL4 CCL5 CCL8 CCR1 CCR10 CCR2 CCR4 CCR5 CCR7 CCR8 CD177 CD200R1 CD209 CD22 CD244 CD274 CD34 CD38 CD40LG CD44 CD47 CD58 CD70 CD80 CD86 CELSR2 CELSR3 CNR2 COPA CR2 CSF1 CSF1R CSF3 CSF3R CXCL12 CXCL9 CXCR3 CXCR4 DAG1 DDR1 DLK1 DLL4 DPP4 DSG2 EDAR EFNA4 EFNA5 EFNB1 EFNB2 EFNB3 EGF EGFR ENHO ENTPD1 EPHA1 EPHA2 EPHA3 EPHA4 EPHA7 EPHB1 EPHB2 EPHB3 EPHB4 EPOR ERBB3 ESAM F11R FAM3B FAM3C FASLG FGF23 FGF9 FGFR1 FGFR2 FGFR3 FGFR4 FGFRL1 FLT1 FLT4 FZD2 FZD3 FZD4 FZD5 GAL GALP GALR1 GAS6 GDF11 GDF2 GHRL GHSR GPRC5B GRIN2B GRN HBEGF HGF HRH1 HRH4 ICOS IGF1R IL10 IL13RA2 IL16 IL1A IL22 IL26 IL33 IL34 IL4 IL5 IL6 INHBA INHBB INHBC ITGAL JAG1 JAG2 JAM3 KDR KITLG KLRG1 L1CAM LCK LDLR LEAP2 LGR4 LGR6 LIF LSR LTBR MARCO MIF MRC1 MST1R NAMPT NCAM1 NECTIN1 NECTIN3 NECTIN4 NETO2 NGFR NMUR1 NOTCH1 NOTCH2 NOTCH3 NOTCH4 NPPC NRG1 NTF3 NTF4 NTRK2 NTRK3 OSM P2RY6 PDCD1LG2 PDGFC PDGFD PDGFRA PDGFRB PLXNB3 PLXND1 PRLR PROK2 PROKR2 PSAP PTGER4 PTH1R PTPRK PTPRS RARRES2 RIPK1 RLN3 ROR1 ROR2 RPS19 RSPO1 RSPO2 RSPO3 RXFP1 SCGB3A1 SCTR SEMA3A SEMA3C SEMA3F SEMA4C SEMA6D SEMA7A SIRPA SLC7A1 SMO SORL1 SORT1 SSTR1 TEK TGFA TGFB1 TGFBR3 TNF TNFRSF11A TNFRSF17 TNFRSF1A TNFRSF1B TNFRSF4 TNFRSF9 TNFSF13B TNFSF9 TYRO3 VEGFA VEGFC VIPR1 VIPR2 VSIR VSTM1 WNT11 WNT2 WNT5A WNT5B WNT7A XCL1 XPR1
Column: ADVS-11-2403095-s014.xlsb-CellphoneDB_L-R_IUGR-gene_b

Genes (73): ADM AGT ANGPT1 ANGPT2 ANGPTL2 ANGPTL3 ANGPTL4 BMP10 BMP2 BMP4 BMP5 BMP6 BMP7 C3 C5 CCL14 CCL16 CCL19 CCL2 CCL21 CCL23 CCL3L1 CCL4 CCL5 CCL8 CSF1 CXCL10 CXCL12 CXCL2 CXCL8 EDN1 EREG F2 FGF2 FGF21 GAS6 GDF11 GDF2 GDF9 GRN HBEGF HGF IGF1 IL10 IL6 KITLG MDK MIF NAMPT NGF PDGFA PDGFB PDGFC PDGFD PLG POSTN PROS1 PTHLH PTN RARRES2 SCT SEMA3C SPP1 TGFB1 TGFB2 TGFB3 TNF VEGFA VEGFC VEGFD WNT2 WNT5B WNT9B
Column: ADVS-11-2403095-s014.xlsb-Net_NBW_cellchat-ligand

Genes (49): ACKR1 ACKR2 ACKR3 ACKR4 AGTR1 AXL C5AR1 CALCRL CCR1 CD44 CDH11 CDH5 CMKLR1 CSF1R CXCR4 EDNRA EDNRB EGFR FGFR1 FGFR2 FGFR3 FGFR4 FLT1 FLT4 FZD5 FZD6 FZD7 IGF1R INSR KDR KIT MERTK MET NGFR NUCLEOLIN PARD3 PDGFRA PDGFRB PLXND1 PTH1R SCTR SDC1 SDC2 SDC3 SORT1 TEK TLR4 TNFRSF1A TNFRSF1B
Column: ADVS-11-2403095-s014.xlsb-Net_NBW_cellchat-receptor

Genes (22): AGT BMP10 CALCR CRYGC EGF GRN HGF IGF1 IL10 IL6 KIT MIF NAMPT NGF PROS1 PTH PTN RNASE2 SCT SPP1 TNF VEGFA
Column: ADVS-11-2403095-s014.xlsb-Net_NBW_cellchat-pathway_name; ADVS-11-2403095-s014.xlsb-Net_NBW_cellchat_Pathway-pathway_name

Genes (75): ADM AGT ANGPT1 ANGPT2 ANGPTL1 ANGPTL2 ANGPTL4 BMP10 BMP4 BMP5 BMP6 C3 C5 CCL14 CCL16 CCL2 CCL23 CCL3L1 CCL4 CCL5 CCL8 CSF1 CXCL10 CXCL12 CXCL2 CXCL8 EDN1 EREG F2 FGF18 FGF2 FGF21 FGF9 GAS6 GDF2 GRN HBEGF HGF IGF1 IL10 IL16 IL1A IL6 KITLG MDK MIF NAMPT NGF PDGFA PDGFB PDGFC PDGFD PLG POSTN PROS1 PTN RARRES2 SEMA3B SEMA3C SEMA3D SEMA3F SEMA3G SPP1 TGFB1 TGFB2 TGFB3 TNF VEGFA VEGFC VEGFD WNT2 WNT5A WNT8B WNT9A WNT9B
Column: ADVS-11-2403095-s014.xlsb-Net_IUGR_cellchat-ligand

Genes (51): ACKR1 ACKR2 ACKR3 AGTR1 AXL C5AR1 CALCRL CCR1 CD4 CD44 CDH11 CDH5 CMKLR1 CSF1R CXCR4 EDNRA EDNRB EGFR FGFR1 FGFR2 FGFR3 FGFR4 FLT1 FLT4 FZD2 FZD3 FZD5 FZD6 FZD7 IGF1R INSR KDR KIT MCAM MERTK MET NGFR NUCLEOLIN PARD3 PDGFRA PDGFRB PLXND1 SDC1 SDC2 SDC3 SORT1 TEK TLR4 TNFRSF1A TNFRSF1B TYRO3
Column: ADVS-11-2403095-s014.xlsb-Net_IUGR_cellchat-receptor

Genes (22): AGT BMP10 CALCR CRYGC EGF GRN HGF IGF1 IL10 IL16 IL1A IL6 KIT MIF NAMPT NGF PROS1 PTN RNASE2 SPP1 TNF VEGFA
Column: ADVS-11-2403095-s014.xlsb-Net_IUGR_cellchat-pathway_name; ADVS-11-2403095-s014.xlsb-Net_IUGR_cellchat_Pathway-pathway_name

Genes (649): AASDHPPT ABCA1 ABHD12 ABHD5 ACADM ACOD1 ACP2 ACP5 ACSL1 ACSL4 ACTR6 ADAM8 ADGRE5 ADISSP ADM ADORA3 AGA AGPAT3 AHR AHSG AKR1B1 AKR7A2 ALB ALCAM ALDH2 ALOX5AP ANKRD12 ANKRD28 ANKRD37 ANXA1 ANXA2 AP1B1 AP2M1 APLP2 APOA1 APOE APP AQP3 AREG ARG1 ARHGAP18 ARL5B ARL6IP5 ARRDC3 ARRDC4 ARSA ARV1 ASAH1 ATAD2 ATF3 ATF5 ATP13A2 ATP2B4 ATP5ME ATP6V1G3 B3GNT2 BAG3 BATF3 BCAT1 BCL2A1 BHLHE40 BIRC3 BLNK BLVRB BNIP3 BRI3 BST2 BTG1 C1QA C1QB C1QC C1orf54 C21orf91 C3 C3orf38 C4BPA C5AR1 CADM1 CALCOCO2 CALHM6 CALR CALU CAMK1 CAPG CARHSP1 CARMIL1 CASP10 CAT CCDC50 CCL14 CCL23 CCL3L1 CCL4 CCL5 CCL8 CCND2 CCR1 CCR7 CD14 CD163 CD300C CD302 CD36 CD37 CD4 CD63 CD68 CD81 CD82 CD86 CD9 CDC34 CDH5 CDIP1 CDNF CEBPB CFD CFP CIART CIDEB CIRSR CISD3 CITED2 CKB CKS2 CLEC12A CLEC3B CLEC4F CMC1 CMYA5 CNDP2 CNOT2 COBLL1 COL1A2 COMMD5 CORO1B COX7A1 COXFA4L3 CPPED1 CPSF6 CREB5 CREG1 CRHBP CRIP1 CSF1 CSF1R CSF2RB CSF3R CSRP1 CSRP2 CST3 CST7 CTSA CTSB CTSC CTSD CTSF CTSS CTSZ CWF19L2 CXCL10 CXCL14 CXCL2 CXCL8 CXCL9 CXCR4 CYBB CYCS CYSLTR2 CYTIP DAB2 DDIT4 DDX3X DDX5 DERL3 DHRS9 DNAJA1 DNAJB1 DNAJB4 DNASE1L3 DNASE2 DPP7 DRAM1 DRAM2 DUSP1 DUSP16 DUSP2 DUSP5 DUSP6 DUT DYNLL1 DYNLT3 DYSF ECM1 EDN1 EGFL7 EGR1 EIF2AK2 EIF4EBP1 ELOF1 EMP1 EMP3 EPB41L2 EPB41L3 ERBB3 ESF1 ETHE1 ETS2 ETV3 ETV5 F13A1 FABP5 FAM133B FAM20C FCGR3A FCGRT FJX1 FLNA FOLR1 FOS FOSB FTL FURIN G0S2 GADD45A GADD45G GALM GALT GAPT GAS7 GBA1 GBP1 GFOD1 GGH GHSR GLIPR1 GLMP GLRX5 GLUL GM2A GNG10 GNLY GNPDA2 GNS GOLGB1 GPD1L GPNMB GPR171 GPR174 GPR183 GPR34 GPX1 GRN GSTO1 GUSB GYG1 H1-3 H2AZ1 HACD4 HAVCR2 HBB HBEGF HBM HES1 HEXB HFE HK3 HLA-DRA HMGB2 HMGCS1 HMOX1 HPGD HPRT1 HPS5 HS3ST3B1 HSBP1 HSP90AA1 HSP90B1 HSPA5 HSPA6 HSPA8 HSPB1 HSPD1 HSPE1 HSPH1 ICAM1 ID1 ID2 ID3 IDI1 IER3 IFI44 IFIH1 IFIT1 IFIT2 IFIT5 IFITM1 IFITM3 IGLL5 IGSF6 IGSF8 IKZF2 IL10 IL18 IL1A INSIG1 INSIG2 IQGAP2 IRAK2 IRF4 IRF7 IRF8 ISG15 ITGA4 ITGA5 ITGAV ITM2B ITM2C ITSN1 JDP2 JMJD1C KIF21B KLF2 KLF4 KLF6 KRT10 KYAT3 LAIR1 LAMP1 LAMP2 LDHA LGALS1 LGALS3 LGALS3BP LGMN LIPA LLPH LMNA LRP8 LRPAP1 LTBP1 LTF LY96 MAF MAP3K8 MAP4K4 MAPRE2 MARCKS MARCO MAT2A METRNL METTL21A MFGE8 MFSD12 MGAT4B MGP MICU1 MIMS2 MLLT11 MMD MMP14 MPP1 MRC1 MRPL13 MRPL27 MRPS18C MRPS24 MS4A2 MSL3 MSMB MSMO1 MSR1 MSRB1 MT-CO1 MT1A MX1 MX2 MXD1 MXD3 MYC MZB1 NAGK NCOA4 NCOA7 NDRG1 NDRG2 NDUFAF1 NET1 NEU1 NFAM1 NFIL3 NFKB2 NFKBIA NFKBIZ NIBAN1 NINJ1 NKG7 NLRP3 NMI NPC2 NPL NR3C1 NR4A1 NR4A2 NR4A3 NRP1 NRP2 NT5DC2 NUPR1 NUSAP1 NXT2 OAS2 ODC1 OGFRL1 OLFM1 OLR1 OSBPL1A P2RY14 PAMR1 PCBD1 PCLAF PCNA PDCD1LG2 PDCD4 PDCD5 PDE7B PDGFC PDHB PDK4 PDXK PECR PELI1 PFKFB3 PHACTR1 PHAX PHF11 PHLDA2 PID1 PIM1 PITHD1 PLAU PLAUR PLBD1 PLD3 PLD4 PLEK PLIN2 PLK2 PLSCR1 PLVAP PMAIP1 PNISR PNP POLR2D PPA1 PPIF PRDM1 PRDX2 PRKCZ PRP4K PRPS2 PRXL2A PSAP PTGER4 PTGS2 PTPN1 PTPRC QSOX2 RAB7B RAMP2 RARA RBBP6 RBM38 RBPJ REL RENBP RESF1 RETN RGCC RGS1 RGS2 RHOB RNASE4 RNASEK RND3 RNF121 RNF13 RNF149 RNF19B RRBP1 RRM2 RUNX2 S100A10 S100A11 S100A12 S100A4 S100A6 S100A8 S100Z SAMSN1 SASH1 SAT1 SCARB2 SCD SCPEP1 SDC2 SDC3 SDS SELENBP1 SELENOP SELL SEMA7A SEPTIN11 SERINC1 SERINC5 SERPINB1 SERPINE1 SERPING1 SFT2D1 SGK1 SGMS1 SHFL SIGLEC1 SIRT2 SLAMF7 SLC11A1 SLC1A5 SLC25A4 SLC30A1 SLC38A2 SLC38A6 SLC39A10 SLC3A2 SLC40A1 SLC46A2 SLC46A3 SLC48A1 SLC5A3 SLC7A8 SLC8B1 SLCO2B1 SLCO4A1 SLPI SMIM5 SMNDC1 SMPDL3A SNAI1 SNUPN SNX10 SNX3 SOCS1 SOCS3 SOD1 SOD2 SP3 SPIB SPIC SPON2 SPP1 SQSTM1 SRGN ST8SIA4 STAB1 STARD3NL STK38L STXBP1 SULF1 SULT1A3 SVIL TAC1 TAGAP TAMALIN TASL TBXAS1 TCF4 TCF7 TCN2 TENT5A TENT5C TF TFEC TFPI2 TGFBI THBS1 TIMD4 TIMP1 TIPARP TLR2 TMBIM1 TMEM107 TMEM150C TMEM205 TMEM245 TMEM26 TMEM60 TMEM86A TMSB15B TNF TNFRSF1B TNIP1 TOP2A TOR4A TP53I11 TP53INP1 TPD52 TPM2 TPPP3 TRA2B TREM1 TREX1 TRIM38 TRNT1 TSPAN11 TSPAN13 TSPAN4 TSPO TUBA1B TUBB2B TUBB4B TUBB6 TXN TXNDC15 TXNIP UBALD2 UBB UBC UCP2 UQCC3 UQCR10 UTP23 VCAM1 VCAN VIM VMP1 VPREB1 VSIG4 WASF3 WDR74 WSB1 XCL1 XCR1 XKR8 ZDHHC18 ZFAND2A ZFP36 ZFP36L1 ZFP36L2 ZFYVE21 ZNFX1
Column: ADVS-11-2403095-s015.xlsx-monocle_heatmap_cluster_gene-Unnamed_0

Genes (47): ADGRE5 ARRDC3 ATF3 ATP2B1 BIRC3 CCL4 CCNL1 CLK1 CMYA5 DDIT4 DDX3X DDX5 DNAJB1 DUSP1 EGR1 FOS FOSB FRMD4B GPCPD1 HERPUD1 HSPH1 ID2 KLF2 KLF6 NFKBIA NFKBIZ NR3C1 NR4A1 PDE4B PLEK PNRC1 PPP1R15A RASGEF1B RGCC RGS1 RGS2 RHOB SGK1 TENT5C TNFAIP3 TRA2B VMP1 WDR74 WSB1 ZFAND5 ZFP36 ZFP36L1
Column: ADVS-11-2403095-s007.xlsb-NMF_factor-Factor1

Genes (38): AIF1 B2M C1QA C1QB C1QC C4BPA CD63 CST3 FCER1G FCGRT FOLR1 FTL RPL10 RPL11 RPL22 RPL23 RPL28 RPL29 RPL34 RPL35A RPL37 RPL39 RPS12 RPS15 RPS15A RPS19 RPS20 RPS21 RPS23 RPS25 RPS27A RPS28 RPS3A SERF2 TMSB10 TMSB4X TPT1 TYROBP
Column: ADVS-11-2403095-s007.xlsb-NMF_factor-Factor2

Genes (50): ASF1B AURKB BIRC5 BUB1 BUB1B CCNB1 CCNB2 CDC20 CDCA3 CDCA8 CENPA CENPF CENPU CIT CKAP2 DLGAP5 DUT E2F8 EZH2 GEN1 HMGB2 HMMR KIF11 KIF15 KIF22 KIF23 KIFC1 LMNB1 MCM7 MKI67 MYBL2 NCAPG NDC80 NUSAP1 PBK PCLAF PLK1 PRC1 RRM2 SGO1 SGO2 SMC2 SMC4 SPC24 TK1 TOP2A TPX2 TTK UBE2C UHRF1
Column: ADVS-11-2403095-s007.xlsb-NMF_factor-Factor3

Genes (518): ABCA1 ACKR5 ADAM10 ADAM23 ADAMTS1 ADD3 ADGRF5 ADGRL4 AFAP1L1 AKAP12 AKT1 ALKAL2 ANGPTL4 ANXA1 AP1B1 AP2A1 AP2A2 AP2M1 AP2S1 APLNR APLP2 ARF6 ARGLU1 ARHGAP29 ARHGAP31 ARHGDIA ARHGDIB ARHGEF15 ARL15 ARL4A ARL5B ARL6IP1 ARMCX1 ARPC3 ARPC4 ARPC5L ATF4 ATP1B1 ATP6AP2 ATP6V0B ATP6V1G1 AVPI1 B2M BACH1 BCLAF1 BMPER BRI3 BST2 BZW1 BZW2 C12orf57 CALCRL CALM1 CALM3 CALML4 CAPN2 CAPNS1 CAPZA2 CAPZB CASKIN2 CASP10 CASP3 CASP7 CAVIN2 CBLB CCDC25 CCND1 CCNL1 CD164 CD44 CD63 CD81 CD93 CDC42 CDH5 CDK17 CDV3 CFL1 CKS2 CLDN5 CLDND1 CLEC14A CLEC2B CLEC3B CLIC1 CLIC4 CLTA CLTC CMTM7 CNIH1 CNP COMMD6 COQ10B CPEB4 CPT1C CRK CSRP1 CSTB CTSA CTSB CTSC CTSD CTSV CX3CR1 CXCL14 CYCS CYSLTR2 CYYR1 DAB2 DCBLD1 DDX3X DDX5 DEPP1 DHX8 DHX9 DIPK1B DNAJA1 DNAJB4 DNASE1L3 DPP7 DUSP5 DYNC1I2 DYNLL1 DYNLT3 DYRK3 ECM1 EFHC1 EFNA1 EGFL7 EGR1 EHD3 EIF1 EIF2AK2 EIF4A1 EIF4G2 ELF1 ELK3 ELOVL1 EMB EMILIN1 ENG ENO1 ENPP6 EPB41 EPHB4 EPS15 ESAM ETNK1 ETS1 ETS2 EXOC1 EXOC3L2 EXOC6 F11R F8 FAM110D FAM111A FAM167B FAM171A1 FCGRT FCHSD2 FCN2 FGD5 FLI1 FLT1 FLT4 FNBP1L FUCA1 FUT8 G3BP2 GATA4 GJA1 GJA4 GLMP GNA14 GNAS GNB1 GNPDA1 GPI GPR4 GPRC5B GRAMD2B GRB10 GRB14 H2AZ1 HDAC7 HERPUD1 HES1 HIF1A HIGD1A HK1 HSBP1 HSPA8 HSPB1 HSPG2 HYAL2 HYPK ID3 IFI44L IFIT1 IFIT5 IFITM1 IFITM3 IFNAR1 IGF2BP2 IGFBP4 IGSF3 IL13RA1 IL13RA2 IL1R1 IL33 IL4R IL6ST IRF1 ISG15 ITGA5 ITGB1 ITM2A JAK1 JAM3 JMJD1C JPT1 KANK3 KCNE3 KDR KLF2 KLF3 KLF4 L1CAM LAMP2 LAMTOR2 LAMTOR3 LAMTOR5 LAPTM4A LEPROT LIMS2 LITAF LMO2 LRP11 LRRC57 LUZP1 LXN LY9 LYVE1 MACF1 MAF MAN1A1 MAN2A1 MAP4K4 MAPK12 MAPRE2 MASP2 MB21D2 MDH1 MEAF6 MEF2A MEF2C MEIS2 MGAT1 MID1 MIF MIMS2 MLKL MMRN2 MRC1 MRPL17 MRPS25 MS4A7 MSN MTCH1 MX1 MX2 MYADM MYCT1 MYO1C MYO7A NAA20 NABP1 NCOA7 NECAP2 NEDD9 NELL2 NET1 NFIL3 NHERF2 NOS3 NOSTRIN NOTCH1 NPC2 NPL NPR1 NPTN NR2F1 NR5A2 NRP1 NRP2 NT5C NTAN1 NUFIP2 OAS2 OIT3 OLFM1 ORAI1 OSMR PCDH12 PCF11 PCNA PDE2A PDXK PECAM1 PGK1 PGM2 PHF11 PICALM PIK3C2A PIM3 PLEKHF2 PLEKHG1 PLEKHO1 PLK2 PLPP1 PLXND1 PML PMP22 PNRC2 POMP PPFIBP1 PPIA PPM1K PPP1R10 PPP1R15A PPP2CB PPP6R3 PRCP PRICKLE1 PRKAR1A PRKCB PRKCH PROS1 PSAP PSMA6 PSMD13 PTBP3 PTPRB PTPRM PTTG1IP PXK PXN QKI QPCT RAB10 RAB11A RAB5C RAB7A RAC1 RALA RALB RAMP2 RAMP3 RAN RAP1B RARRES2 RASGRP3 RASSF6 RBMS2 REL RESF1 RFTN1 RGL2 RHOA RNF115 RNF122 RNF19B RNF2 ROBO4 RPL3 RPL7L1 RPS28 RSRC2 RUNX1T1 S100A10 S100A11 S1PR1 SAMD9 SBDS SCAND1 SCARB1 SDCBP SDF4 SELENOH SELENOP SEMA3A SEMA3F SEMA6A SERBP1 SERF2 SERTAD1 SFPQ SFT2D1 SGK1 SH3BGRL2 SH3GL1 SH3GLB1 SH3TC1 SHC1 SHE SHISA5 SIPA1 SKAP2 SLC1A5 SLC25A25 SLC25A6 SLC29A1 SLC38A2 SLC39A8 SLC43A2 SLC44A2 SLC9A9 SMAD6 SMAP1 SMARCE1 SMNDC1 SNAP23 SNRK SNRPD1 SNX13 SNX2 SNX3 SNX6 SOCS1 SOCS3 SOD3 SON SOX17 SOX18 SPATS2 SRI SRM SRP14 SRSF3 ST3GAL5 ST8SIA4 ST8SIA5 STAB1 STC1 STOM STRN4 STX12 STX2 STXBP1 SUMO1 SYT2 TAMALIN TCN2 TEK TGFB1 TGFBR2 TGFBR3 TIE1 TINAGL1 TJP1 TLE5 TLNRD1 TM4SF1 TM4SF18 TMCC3 TMEM106A TMEM204 TMEM50A TMEM87A TMEM88 TMSB10 TMSB15B TNFRSF1A TNFRSF21 TOLLIP TOMM7 TOP1 TOPORS TOR4A TP53I11 TPI1 TPM3 TPP1 TRA2B TRIB1 TRIM22 TRIOBP TRMT112 TSC22D1 TSPAN11 TSPAN14 TSPAN4 TUBA1B TUBB TUBB4B TXNIP UBC UBE2D3 UGCG UGT8 UPP1 USO1 USP15 VAV3 VMO1 VMP1 VPS36 WASL WSCD1 WWP1 YBX3 YES1 YWHAH ZBTB41 ZFAND5 ZMIZ1 ZNFX1
Column: ADVS-11-2403095-s011.xlsb-Endo1_DEGs-Unnamed_0; ADVS-11-2403095-s011.xlsb-Endo1_DEGs-gene

Genes (398): ABCA1 ACKR5 ACP5 ADAM23 ADGRF5 ADGRL4 AIF1 AKR1B1 AKT1 ALKAL2 ALOX5AP ANGPTL4 ANXA1 AP1B1 AP2A1 AP2A2 AP2M1 AP2S1 APBB1IP APC APLP2 ARHGDIA ARHGDIB ARHGEF15 ARPC1B ARPC2 ARPC3 ARPC4 ARPC5 ASAH1 ATP1B1 ATP6V0B ATP6V0D1 ATP6V1F ATP6V1G1 B2M BACH1 BLVRB BMPER BST2 BZW2 C12orf57 C1QA C1QB C1QC C4BPA CALHM6 CALM1 CALR CAPNS1 CAPZA1 CAPZA2 CASKIN2 CAVIN2 CCL14 CCND1 CD163 CD164 CD44 CD63 CD68 CD81 CD93 CDC42 CDH5 CFD CFDP1 CFL1 CFP CLDN5 CLEC14A CLEC3B CLEC4F CLTA CNDP2 COMMD6 CORO1B CPT1C CREG1 CSF1R CSRP1 CST3 CSTB CTSA CTSB CTSC CTSD CTSS CTSZ CTTNBP2NL CX3CR1 CXCL14 CYBA CYSLTR2 CYYR1 DAB2 DEK DNASE1L3 DNASE2 DPP7 DYNLL1 DYNLT3 ECM1 EEF1B2 EFNA1 EGFL7 EHD3 EIF1 EIF2AK2 ELK3 EMB EMILIN1 ENG ENO1 ENPP6 EPB41 EPS15 ERBIN ESAM ETS1 EVL EXOC3L2 F11R F8 FAM110D FAM111A FAM167B FAM171A1 FAM32A FCER1G FCGR3A FCGRT FCHO2 FCHSD2 FCN2 FGL2 FLI1 FLNB FLT1 FLT4 FOLR1 FTL G3BP2 GALNS GAPDH GATA4 GLMP GLUL GM2A GMFG GNA14 GNAI2 GNG10 GNS GPNMB GPR34 GPRC5B GPX1 GRB10 GRB14 GRB2 GRN H2AZ1 HDAC7 HERPUD1 HEXB HK1 HMOX1 HPRT1 HSPG2 ID3 IFI30 IFIT1 IFIT2 IFITM1 IFITM3 IFNAR1 IGSF3 IL13RA1 IL13RA2 IL18 IL33 IL6ST IRF7 ISG15 ITGB2 ITM2B JAK1 JPT1 KANK3 KCNE3 KDR LAMP1 LAMP2 LAPTM4A LAPTM5 LCP2 LGALS3BP LGMN LIMS2 LIPA LMO2 LRRC57 LXN LY9 LY96 LYVE1 MAF MAN2A1 MAN2B1 MARCKS MASP2 MAT2B MDH1 MEAF6 MFSD1 MGAT1 MIF MMRN2 MOB1A MRC1 MRPL17 MS4A7 MSN MSR1 MX1 MX2 MYCT1 MYO7A NAA20 NAGK NANS NAP1L1 NECAP2 NELL2 NOTCH4 NPC2 NPL NR2F1 NR5A2 NRP1 NTAN1 OAS2 OAZ1 OIT3 OSBPL1A OSMR OSTF1 PCDH12 PCNA PDE2A PDXK PEA15 PECAM1 PFN1 PICALM PIP4K2A PLD3 PLEKHF2 PLEKHO1 PLIN2 PLK2 PLVAP PLXND1 PMP22 POC1A POLB POLR1D POMP PPFIBP1 PPIA PPM1K PPP2CB PRCP PRICKLE1 PRKACB PRKAR1A PRKCB PRKCH PRPS2 PRXL2A PSAP PTPN18 PTPRB QKI RAB5C RAB7A RAC1 RALA RALB RAMP2 RAMP3 RAP1B RASGRP3 RASSF6 RGL1 RHOA RPL15 RPL3 RPL35 RPL37 RPL38 RPL39 RPL6 RPLP0 RPS11 RPS28 S100A11 S1PR1 SDC3 SDCBP SELENOP SEMA3A SEMA3F SEMA6A SERF2 SERINC1 SFT2D1 SGK1 SH3BGRL3 SH3GL1 SH3GLB1 SH3TC1 SHC1 SIGLEC1 SIPA1 SKAP2 SLC25A6 SLC29A1 SLC40A1 SLC48A1 SMAD6 SMPDL3A SNAP23 SNX10 SNX2 SNX6 SOD3 SOX17 SOX18 SPI1 SRGN SRI SRM ST8SIA4 STAB1 STC1 STX12 STXBP1 SYT2 TAF10 TALDO1 TAMALIN TBCD TCN2 TEK TGFB1 TGFBI TGFBR2 TGFBR3 THBS1 TIE1 TIMD4 TINAGL1 TJP1 TLN1 TLNRD1 TM4SF18 TMCC3 TMEM106A TMEM204 TMEM88 TMSB10 TMSB15B TMSB4X TNFRSF21 TOLLIP TOP1 TOR4A TP53INP1 TPI1 TPM3 TPP1 TPT1 TRA2B TSC22D1 TSPAN11 TSPAN4 TXNIP TYROBP UBE2D3 UPP1 USO1 VAV3 VMO1 VSIG4 WSCD1 YBX3
Column: ADVS-11-2403095-s011.xlsb-Endo2_DEGs-gene

Paper: PMC11321654 (part 6 of 9)
